Paper: PMC6694793
Source: Rummagene, which extracts columns of genes from supplementary tables. Genes are given as human symbols even where the study used another organism, and not in the table's order.

Column: Table_2.DOCX-0-ID_slaughterhouse
Caption: of isolation. Isolates deriving from animals from 27 farms and slaughtered in 27 slaughterhouses (**Supplementary Table S2**)  Click here for additional data file
Genes (15): PSMD1, RPS13, RPS15, RPS16, RPS17, RPS18, RPS19, RPS20, RPS21, RPS23, RPS24, RPS25, RPS26, RPS27, RPS5
